Paper: PMC6497388
Gene lists read by software from the paper's tables and supplementary files (Rummagene). Names were converted to human gene symbols, whatever the organism studied; row order is not kept.

Column: v1.xml-Table_2-Unnamed_0
Genes (8): CAMK2B, COX5A, NDUFA10, NDUFA12, NR1H3, PPARG, PRKCA, THRB
